Paper: PMC7889611 (part 2 of 7)
Source: Rummagene, which extracts columns of genes from supplementary tables. Genes are given as human symbols even where the study used another organism, and not in the table's order.

Column: 41467_2021_21346_MOESM9_ESM.xlsx-Thymic_iono_vs_pulmonary_iono-Pulmonary
Caption: equivalent in the Park et al. dataset (mTEC I-IV, TEC(neuro), and TEC(myo)) (Supplementary Fig. **5**)  Supplementary Data 5
Genes (943): SPTBN1, SBDS, UPP1, RNF115, SEL1L, TRIOBP, PTPN21, RAB21, TMTC3, MGST1, LAMB2, INTS12, NPC2, PPCS, MGAT5, SECISBP2L, SLC43A2, DNAJC8, CAV2, PPP3CC, IER5L, SPPL2A, METTL21A, PICALM, KHDRBS3, INO80C, ATP1A1, FDX1, MTUS1, WASHC3, HLA-DMA, ABCC5, AREG, COXFA4, S100A11, FOXI1, AQP3, KAZN, MSANTD4, HMGCR, NCALD, ALDOA, ESD, MAN1C1, RNH1, LIMA1, NQO1, TAPBP, TMCO4, SOWAHC, CCDC68, TMEM45B, GOLM1, COL21A1, ADIPOR2, PACS1, MAD1L1, CREB3, CLCNKB, ERBB4, CPQ, KCNMA1, RUFY3, ANXA4, RBL2, PIM1, ELP6, PACRG, CIT, MAL, PLCB4, LRRC1, GADD45G, FAHD1, FAM131C, PKP2, MAT2B, RAB40B, PDE1C, CENPW, TRAM1, METRNL, CACNB3, GSN, FHL2, CEMIP2, SMIM12, BPIFA2, TINF2, ECI1, MCUR1, DOC2B, SAA2, GLTP, RHOU, ISCU, PLCL1, PGAP6, ACVR1, ST14, MET, CXCL1, TWSG1, CEL, LRATD1, GYG1, DCBLD2, ATP6V1G3, SULF2, LRRFIP2, IL18, MYO6, UPB1, GALK1, HMGN5, FTH1, SP110, RTN4IP1, CSNK2B, NR1H2, CLDN23, ADGRF1, TIMP2, NDUFC1, ABCA7, FAM13C, USP31, RILP, AMACR, PXK, ANKRD9, MAF, ARHGAP18, CEP68, VWF, SLC1A1, FRMD4B, C18orf21, NDUFA1, CMTM8, HEBP2, MIMS2, SAMD5, SHOC2, SLC25A5, BEST3, PFKP, CDH22, ARAP2, MVD, PGRMC2, PPP1R7, GNA11, ALDH3A2, TFCP2L1, KANK2, SOX6, ALKAL2, ECE1, CGGBP1, INSIG1, WDR1, FGF13, CNN3, FAM3C, HSBP1L1, ERG28, ATP6V1A, ATP5F1D, MYO10, SMARCA1, SLFN5, IFITM2, CNFN, SEPTIN10, ASCL3, C1orf21, LDOC1, NFE2L2, RGCC, SPATS2L, CD2AP, ENSA, TMPRSS2, KLHDC2, IRS1, NAPG, SIRT2, ITPRID2, VDAC2, COMTD1, TSPO, MYL6, TIMP3, GNGT1, TTC39B, NDUFA6, DEK, ITGAV, PRSS23, PTGR1, H1-0, SP140L, GPC4, ATP6V1F, SLC14A1, MT1X, SDHA, SH3YL1, OSBPL3, RERG, PTGS2, PITPNA, NOTCH2, H2AJ, HSPA2, ACAT2, IFNGR1, SLC25A11, SMIM5, RASL12, LIMCH1, ATP5F1B, ATP6V0D2, HLA-E, RXYLT1, WSB1, SYNE2, PLD1, AKAP7, CCNDBP1, MAPK3, PRKRA, ATOH8, PRAG1, CHST15, ATP6V1H, CYP26C1, GNG5, NFIB, PLK2, EIF2AK1, MYO1C, MSMO1, MYZAP, ADI1, CITED4, SUSD3, SLC2A12, PRKX, PLPPR1, DDX4, OSBPL6, ANKRD12, CCND3, LGALS3, CCDC34, CLDN25, C12orf75, ARSJ, ATP7A, TSPAN5, S100A6, FYB2, ANXA5, SLC9A2, SERPINB1, TXNRD2, CD9, ZNF503, FILIP1, COQ9, IRAK3, DDAH2, TP53I11, FZD5, PLCG2, SLC9A7, PYGB, PINK1, MICA, CD59, USP53, TACC1, KCNQ1, CARD19, VKORC1L1, OTUD1, CPNE1, SAV1, DOCK1, CAMTA1, RNF152, RALA, HYI, TM9SF2, KITLG, TMEM171, FHOD3, STAMBP, TMPRSS11E, SYNE1, NDUFS7, VAPA, OSGIN2, UTP3, SUSD4, PRR15, TMSB4X, TNNC2, ACTB, CGNL1, WASF2, MALL, PDE4DIP, MRFAP1, REST, WDR13, CD74, BSND, CAB39L, OPTN, H1-2, MDFIC, PCBP1, CAST, ATP6V0D1, GAREM1, ELF1, SP100, POLE4, RGS2, PPARGC1A, MUC1, NIBAN1, AVPI1, GNAS, CRACR2A, GOT1, FAM114A1, CLNK, HTATSF1, KLHL5, ANK2, CHMP2A, HMGCS1, FZD7, MORC4, PSMG1, SLC5A3, ACADVL, STIP1, WLS, HIGD2A, BCL2, CLTB, HADHA, ARL6IP5, PARD6G, CTNNB1, IL1R1, DBI, RBM47, MTDH, MSRA, DPY19L2, RER1, INIP, MYL12B, PHACTR3, TDRP, FAM110B, MXD4, CRYBG3, SULT1C2, LPAR1, CNTN3, RAB5IF, EMP3, HMGB3, SH3TC1, ATP5PF, PPIC, ATP6V1C2, FDPS, ACTR3C, MTSS1, ATP5F1C, CCDC148, SAA1, PSMB9, GNG11, ST3GAL5, TBC1D1, COX8A, OTX1, NDUFV2, IQGAP1, DRC11, JADE1, DMRT2, UST, CYBA, EPCAM, GSTK1, ADCY5, KIFAP3, PSMA2, WBP2, TDRD3, C9orf152, VWA1, CCNI, SORBS2, ATP6V1B1, DOHH, QKI, ADRB1, MAB21L3, GPRC5B, TUBE1, VAMP8, NDFIP1, SHTN1, FOLR1, NRIP3, TLN1, HCCS, IDI1, SIK2, MT2A, ARLN, WDR49, COX5B, CEBPD, EGFR, PLIN3, FLOT1, LTBP2, POSTN, GCLM, AR, PHYH, PKM, AFG3L2, SACM1L, NDUFB9, LPCAT2, TMEM9B, SLC25A23, EBP, SERPINI2, ATP6V1E1, TMEM243, SLFN13, SMIM24, SPCS3, TMEM116, KLF10, OXCT1, YAP1, HCAR2, ESRRA, SELENBP1, TMEM64, RFK, ADGRF5, STK17A, SLC25A37, NRP2, ST3GAL4, GBP2, ST7, DHCR24, BLOC1S1, TMEM53, PRDX5, RHBDL2, ST3GAL6, AGTRAP, EFNB2, SUN2, SCN9A, ATP6AP2, MDH1, PRR5, MARCHF10, KRT7, SLC12A4, NRP1, RAB5C, ATP1B1, THBS1, CAPZB, STRIT1, PHB1, SCNN1B, CCDC93, MAST4, TMEM38A, TRIM47, ITPRIPL2, EYA2, MXD1, PIM3, COX7A1, JDP2, SLC12A2, TUBB6, FREM2, GPI, THEMIS2, STING1, FBXO34, CAPN2, PPDPF, CHST3, AIMP2, GABRB2, SH3BP1, FOXP1, IL6R, SYT17, YBX3, FRK, TFPI, PRELID1, TPI1, ST8SIA6, PTPRE, NIN, PTGER3, FAM229B, LDLR, CAB39, CD82, IQGAP2, CAMK1, PPP1CA, EFHD1, TMEM141, CENPC, EVA1B, PRMT9, CFTR, CDC42BPB, LDHA, MID1IP1, RAC1, C9orf78, ANXA3, RAB11B, LOC107983987, GPD1L, SCUBE2, FADS2, GAS6, GPSM2, UBL3, DLD, WWOX, RNF213, KCNH1, MYO5C, NIPSNAP2, NDUFS2, BAG3, SLC35B4, SERF2, ATP5MC3, COPRS, SHMT1, ISCA2, TSTD1, PCP4, DHCR7, JAG1, WBP1L, MTMR3, PGD, SCNN1G, AHNAK, UGP2, GOLM2, HPS5, ME1, NLGN4X, DYNLRB1, LCN2, EIF1, CYB5B, LRG1, RPA2, CALM2, DCTN3, ID4, FAM43A, GPX4, PSD3, GAS2L1, NEU1, NT5DC3, NTN1, ATP6V0B, MAN2A1, SUCLG1, CAPZA2, MID1, LGR4, CTTNBP2, IGFBP7, ABCC3, PRKAB1, PLXDC2, CDA, CLCNKA, BHLHE40, AMN, HSD11B2, NEXN, HLA-F, SDC2, NR6A1, CFB, FAM234A, SLC29A1, HAUS3, RAD23B, SOX7, GPR108, LMAN1, OSBPL1A, CXCR4, SRARP, IMPA2, CIB1, NAV3, SFTPB, APLP2, LHFPL7, CBR3, BPIFB1, ARHGEF16, IDH2, STAC2, B4GALT6, ATL2, NDRG2, KTN1, CDC42, RELB, LUZP1, ITGB4, VDAC1, SLC25A4, PNPLA8, SOAT1, MR1, CHAC2, ARHGAP12, ATP5PD, YWHAH, COMT, SMAD1, HIF1A, RAB27B, ETS2, SPART, ZBTB20, ITPR2, DST, TST, PSME2, GCSH, DUSP14, SEMA3C, SNTB1, SHISA2, ANKRD13A, HSPG2, RMDN3, CTSL, GPM6B, WDR72, SMC5, PRDX6, PSMB10, AIG1, RAB20, CAMK2B, BLVRB, GBP3, GNAL, CD24, DAB2, PDE11A, TTC7B, TBC1D14, KLF2, EPS8, C1orf115, MOB3B, MAGI1, DNTTIP1, PDHB, S100A10, PXDN, RETREG1, SLC16A3, AGAP1, SLC16A7, B3GNT2, AOPEP, HILPDA, WWTR1, CSTB, SCYL1, CRIM1, P4HB, NOSIP, SLC27A4, ZG16B, SCD5, HLA-DRB1, SMPDL3A, LRRC4, ZFP36L2, RARRES2, CARHSP1, RAB13, SQLE, SH2D4A, ZFYVE21, FDFT1, NAA30, MPC1, TMF1, PLEKHF2, EZR, ARPC3, CHCHD10, DENND2B, ATG5, PLIN5, ZNF385A, CLIP4, FUT2, PCDH17, CHST12, TMC6, BLNK, CEP290, TBC1D4, RRAGD, PDCL, IL32, ARL4A, GSTM3, SNX9, WWP1, TRNAU1AP, OGDH, MFHAS1, BDH2, TSG101, ACTL10, ACKR3, PFN2, FOXI2, TMBIM4, SERPINB9, CCPG1, CELF2, PTK2, TMPRSS13, PRKAG2, EFEMP1, YAF2, LMO7, IDH3A, ABHD11, PIK3R1, IFITM3, MYOF, RUNX2, CREG1, PDZD2, SLC6A4, COCH, DAP, RHEB, GADD45B, CTSS, CLMN, MAOA, DGKI, DEFB1, ACSL1, ATP6V1D, ID3, BCL2L15, SLC25A3, FAT3, ITM2C, ESRRG, ATP5F1A, FAM135A, STAP1, CD46, HLA-DPA1, TOM1, SCD, ATP6V0A4, THRB, SIDT2, SOD2, FKBP5, TFG, ATP2A2, IGF1, BNC2, CHRNE, PLXNA2, NARF, ABHD5, MAP2K6, PLAAT4, MFSD6L, MAMDC2, LRGUK, ADAM9, AMFR, CBR1, RHOA, RCAN2, MEGF9, COX7B, PHLDA1, TCIRG1, TSC22D3, PPP1R12B, NEDD4L, NHSL3, CFL2, RAMP2, TRIM8, SOCS1, TLE4, TM4SF1, PPIA, KIF21A, SC5D, AQP4, B3GNT5, GCHFR, NEK7, LPP, PLEKHB2, CYCS, MAP1LC3A, VAMP3, SETD7, AKR1B1, WWC1, TMEM117, TMEM61, TPD52, CARS1, LIMS1, SAT1, SCIN, CIAO2A, NTN4, TM7SF2, ATP10D, PRKAR1A, TMEM106C, RABEP1, ACTR3B, TXNDC17, ALKAL1, P3H2, CTSD, TEX264, SEPHS2, OSMR, TRPM2, TNFAIP3, SPINT1, AKIRIN1, DSG2, RACGAP1, CYP26A1, CDKL2, PSEN2, ARHGEF28, ITIH5, CDC14A, KLHL23, RASD1, ATPAF1, LDHB, PPP1CC, LLPH, ZNF750, CCDC186, PDE9A, C11orf16, NAMPT, SLC35F3, HLA-DPB1, DSTN, TSPAN8, TADA3, MAP1LC3B, PARVB, BRI3, TAX1BP3, TAGAP, SYMPK, NCKAP5, TGFBR2, EIF5, NNT, HHAT, COX20, CITED2, NGFR, GABARAPL1, H3-3B, SDCBP2, IL6ST, FAM24B, CFAP410, HIPK2, CCDC50, VGLL4, LGALS1, BEND5, AFDN, GHITM, PMCH, MEA1

Column: 41467_2021_21346_MOESM9_ESM.xlsx-Thymic_iono_vs_pulmonary_iono-Common
Caption: equivalent in the Park et al. dataset (mTEC I-IV, TEC(neuro), and TEC(myo)) (Supplementary Fig. **5**)  Supplementary Data 5
Genes (247): ATP7A, KCNMA1, AIMP2, MOB3B, NEDD4L, SLC25A5, KLHL23, CD9, ATP6V1B1, ANKRD9, SLC35F3, C9orf78, FOXI1, ATP6AP2, CHST3, CENPC, ATP6V1A, CAST, HMGB3, SORBS2, SNTB1, FAM24B, PRR15, TAGAP, LDHA, GYG1, CD24, ATP6V0A4, CENPW, AMN, ASCL3, RGCC, TFPI, CTSL, CDKL2, TTC39B, TNFAIP3, ST3GAL5, CHCHD10, PNPLA8, IGF1, BPIFA2, CRYBG3, CYCS, LTBP2, EIF2AK1, H3-3B, PACRG, RAMP2, COX5B, CLCNKA, ITPRID2, GABARAPL1, ITIH5, KRT7, POSTN, SLFN5, EPS8, DST, TBC1D4, GAREM1, FILIP1, ARSJ, PLAAT4, OXCT1, RACGAP1, GOLM1, C9orf152, FRK, RASD1, SOX7, GAS2L1, DGKI, TACC1, CMTM8, FAM131C, SFTPB, SLC16A3, ATP6V1C2, CHST15, SPCS3, BAG3, ZFYVE21, CD59, C11orf16, ESRRG, APLP2, SH2D4A, PSEN2, ARL4A, MYOF, CYBA, IFNGR1, AOPEP, TMEM9B, TIMP2, IQGAP2, IL1R1, RRAGD, NRIP3, PDE1C, KIF21A, CXCR4, CLCNKB, GPSM2, WWP1, AQP3, SEMA3C, ITPR2, PXK, REST, DDX4, PRKAG2, CBR1, SHISA2, GAS6, GADD45G, CTTNBP2, S100A10, THBS1, FAM3C, FRMD4B, ID4, PLIN5, PTK2, RHEB, KITLG, SOD2, PCP4, NGFR, CAV2, LGALS1, PLEKHF2, PPP1R12B, FOLR1, PHLDA1, PLCB4, METRNL, GADD45B, GABRB2, MT1X, SMIM24, IMPA2, SCNN1B, NTN1, ETS2, GNAS, THRB, FAM114A1, SCIN, LMO7, SYT17, PKP2, ACVR1, NCALD, BSND, TRPM2, SH3BP1, TGFBR2, CFTR, EZR, GOT1, TMCO4, MFSD6L, ARHGAP18, FOXI2, PTPRE, HCAR2, SPPL2A, CLNK, PDE9A, MAB21L3, NFE2L2, KANK2, CIB1, ALDH3A2, YWHAH, ATP6V0D2, WLS, SLC43A2, FAM13C, TPD52, TMEM61, DMRT2, S100A6, TP53I11, LGALS3, HAUS3, KLF10, SC5D, PHACTR3, TFCP2L1, BLNK, SYNE2, BEND5, GBP2, IL6R, PFKP, CLDN23, DSTN, PDE11A, FAM135A, CD2AP, TMEM53, IQGAP1, AKAP7, IL6ST, PIK3R1, GPM6B, BCL2, AKR1B1, MAGI1, MGST1, MYO6, SACM1L, ST14, JADE1, THEMIS2, STAC2, SCD5, ATP6V1G3, C12orf75, MAOA, LRGUK, NARF, ACTR3C, NDRG2, EPCAM, PLXNA2, RPA2, TST, RARRES2, TMEM171, RNH1, TRIM47, PPARGC1A, FOXP1, H1-0, MALL, CCNI, ID3, ZFP36L2, STAP1, LUZP1, FKBP5, RUFY3, UBL3

Column: 41467_2021_21346_MOESM9_ESM.xlsx-Thymic_tuft_vs_pulmonary_tuft-Pulmonary
Caption: equivalent in the Park et al. dataset (mTEC I-IV, TEC(neuro), and TEC(myo)) (Supplementary Fig. **5**)  Supplementary Data 5
Genes (1028): DGKA, ANKRD11, DIP2B, EIF4A1, SHMT2, ALDH2, NID1, GADD45A, TMEM98, ARHGAP30, SLC51A, IFFO2, HNRNPA1, TSN, LPCAT4, H3-3A, NOP53, SLC4A7, ATP11C, UTP20, PRMT1, FOXC1, NUDT3, KRT17, CLDN1, TOMM20, WDR82, PHF13, MYADM, HEG1, PABPN1, LAYN, CHL1, BID, SINHCAF, DTX2, VMP1, PHACTR4, RSL1D1, SMARCC2, ST6GALNAC1, RALGPS2, HDGF, RAPH1, SEMA3F, FBLIM1, IGF1R, HELLS, CCT4, TRIM22, HNRNPAB, FMNL2, ZNF462, HLA-DRA, SPG7, LIMD2, TMEM43, SLC2A1, FEM1C, FCGRT, ITGA3, SOX4, IGFBP2, EHF, ZFP36, LRRC8A, EIF3F, BAIAP2, CXCL17, ADAM10, CYB5A, REST, TMC5, LGALS9, CHPT1, TNKS2, ARSD, PLAC8, FLNA, SYNCRIP, BRD3, LSM7, KLF5, GPCPD1, FNBP1, ACADSB, SMARCE1, PLEKHG1, MCM7, JUP, BST2, KDM6B, NUMA1, LMNA, HSP90AB1, ZKSCAN1, SERPINB5, MACF1, ELF3, PRPF40A, ANKRD36B, MTA1, FOXN3, ATAD2B, CH25H, RLF, MARCKSL1, HSPD1, RBMX, TMSB10, EPAS1, CDYL, KCNE3, ZFHX3, FOXA1, MYO1E, TUT4, BTG3, PMPCB, PARD3, GNL3, HPGD, MIS18BP1, SACK1A, RNPS1, ARID5B, GTPBP4, ARL9, VAV3, CMTM7, CXCL8, PTPRG, E2F3, ITGB1, BCLAF1, ADAMTS1, SLC60A1, SYPL1, UPF1, PTK7, ALDH1A1, SNX31, SMARCA4, SDC4, DTX4, FAM107B, PTPRF, CKAP4, KANSL1, H2AZ1, EPHB3, YEATS2, PELI1, TRIM38, TAF1D, BOD1L1, DYRK4, PLAGL1, LYN, TCP1, NOLC1, CLDN4, ADSS2, MIDN, CLK1, SNX5, WFDC2, TGIF1, LENG9, PERP, CCAR1, PEX13, PMAIP1, ZNF3, TSPAN6, HMGB1, THRAP3, PHB2, EBPL, SERPINB4, TNC, NUPR1, HNRNPH1, PAICS, SOD3, ITGB8, MACROH2A2, NPM1, C19orf33, PYCARD, MCTP2, CENPF, PML, PITX1, SESN3, SSBP3, BAZ1A, C1QBP, VIM, GLUL, EEF1A1, ITPKC, OLFM2, DAAM1, ZNF428, CUL4B, ANKRD36, ZNF217, PIK3R3, EML4, TRIP6, DDX21, POLR3E, ILF3, HSD17B13, HNRNPA1L3, MPZL2, FAF2, MXI1, CCDC112, CEACAM6, FIBIN, PNPLA2, STAP2, RNF130, CD44, GAN, ZSWIM6, F3, NONO, BCAP29, TOP1, SFT2D2, FAM89B, CAPRIN1, IDO1, H1-10, IGSF9, PRRC2C, TRIM33, PPARGC1B, CCDC14, EIF4B, EIF3I, FAM117A, CDK13, NOTCH3, DKC1, FOSL1, CXCL14, HBEGF, TMA16, SNRPD1, URB1, EEF2, PNPT1, B3GALNT2, EIF2A, MZT2B, SFT2D1, GSTP1, EIF3D, NEMF, RACK1, DBN1, MECOM, MUC4, NFIL3, SF3B1, ARHGEF19, IER5, FOXP2, FSCN1, ZNF292, NIFK, ANKLE2, TEAD3, LRRK1, RARB, ARL5B, ITGA2, TC2N, SMARCC1, IMP4, PPP1R10, CBLC, RNF19A, PTBP1, LIPH, LUC7L3, GTF2I, LDLRAP1, CD177, ASRGL1, CTSC, ARHGEF2, YME1L1, REL, CCND1, KCNS3, EGLN3, SRSF3, SPDEF, REXO2, ARHGAP23, KLK11, DENND2C, EIF3B, BTF3, ADH7, NAV1, HNRNPM, HNRNPF, NACA, POU2AF3, UBA52, BNIP2, SLC6A6, LGALS7B, CXCL1, PTMA, CRYM, SPRR2A, KLHL24, DYNC1H1, YTHDC1, FZD6, PA2G4, AKT1, PAFAH1B3, CTSH, PELP1, H1-3, MIDEAS, EPHB4, FRAT2, AZGP1, SF3B3, NR1D1, TSPAN12, ELAVL1, CADM4, JMY, MAFF, RCOR1, SPPL2B, TPT1, TOP2A, MDK, SRPK1, ASXL1, RAN, AKR1C1, ABCA1, NAP1L1, BBC3, EIF3A, LUC7L, PSME4, IGBP1, EXOSC4, PBX1, SERPINE2, KCNN3, CRLS1, MPV17L, OVOL1, RUNX1, RABGAP1, GPBP1, MTF2, DDX18, EIF3M, EIF4EBP1, DDX3Y, FGFR3, PUM3, NR4A1, PDCD11, NHP2, MEX3A, RASSF6, CD276, RNF149, TSKU, ZYX, TENT4B, RNF145, MUC16, EZH2, KIT, DLG1, TOMM22, DUSP5, ALOX15, HMGA1, NRARP, RORA, PHF20L1, LAPTM4A, ERBB2, SUPT6H, NOS2, RND3, COXFA4L3, JUN, PBRM1, MTR, KHSRP, FOSB, NDC1, PER2, EFNA4, ARID1A, EIF4G1, AQP3, PABPC4, BPTF, GLYATL2, SPAST, IGF2BP2, SPIC, ERRFI1, NOP56, AKAP1, GRAMD1A, USP22, AKR1A1, APEX1, KRT5, PTPRZ1, DNPH1, EIF2S3, COTL1, SNRPE, MLXIP, CRACR2B, MYBPC1, CCDC12, STK38, MSL1, PLEKHS1, IL23A, DFFA, NIPSNAP1, ASAP2, SUCLG2, TMEM132A, PRRG4, VSNL1, SFPQ, TINCR, H2AC20, PDLIM1, RAPGEFL1, ATIC, NFATC2IP, BYSL, NLN, GALNT5, EGR3, MAP4K4, NBEAL1, POLR2A, GRB7, SYTL1, VEGFA, GALNT6, PLEKHG7, RNF24, EMP2, SVIL, UPK1B, TNFAIP8, MAP2K3, ABRACL, LBR, LMNB1, NOTCH1, CLDN10, NSD1, CTNNBIP1, GLUD1, AHR, TSPAN14, EEF1G, TNFAIP2, DDX39B, TXN, CCDC6, CCSER1, IER2, SNRPD2, MAL2, MAD2L1, SNX3, EFS, CHMP1B, PIP5K1B, SLPI, RCN2, F11R, TMEM41A, AMOT, CERT1, PHRF1, MBNL1, HNRNPA3, STMN1, ANXA1, TIPARP, SLC25A37, FBLN1, GNG5, CHD8, VPS37B, WDR11, TOMM40, SUPT16H, TIA1, MPZL1, LTA4H, TRAP1, CUEDC2, HES1, TFDP2, FOXK1, KDM2A, PRDX1, CEBPA, CELSR1, CTSB, ZNF195, MAP7D3, FNBP4, S100A14, CSTA, FNBP1L, EFNA1, IKZF2, PLAUR, BCL2L11, WDR74, LYPD3, PUM1, METTL9, TES, NSG1, ATP2C2, HSD17B11, USP28, AKR1C3, MSLN, TDG, PPTC7, SAT1, KCNK6, NOB1, EHMT1, LYPLA2, ADH1C, TAF15, MIA2, PMEPA1, PABPC1, ARIH1, SLC5A8, KYNU, TMEM258, AHCY, CHD1, PRKCD, FKBP4, KPNA4, POU2F3, HNRNPU, IL20RA, ZBTB10, LDAF1, CCT6A, SLC6A9, ARGLU1, KIDINS220, ATG2A, SLC25A6, PLAU, SREBF1, PPP1R15A, BCL11A, GCNT3, UCK2, NME4, RPAIN, SLC31A1, KRT15, TP53, IRGQ, KDM5B, TRIM28, SETD2, RNF183, EEF1D, MARCHF7, DNAJC2, EIF3H, PLPP2, MYH9, YWHAG, LARP1, DNAJA4, FUS, TMEM165, CBX3, SMTN, SPATS2, ADD3, CERS6, ENAH, TPM2, PPP1R13B, ZNF300, SRRT, ZBED4, GRINA, TMOD3, NCOA7, PRIM2, ACTG1, DNAJB1, TRIM29, PSEN1, ZNF561, ASCL2, TTF2, EDN2, TNFSF10, RNASEH2B, SBK1, NMU, MCL1, NASP, CKS2, CLU, MYB, RSPRY1, UBAP2, TSR1, NOP58, STRBP, RBM25, TRA2A, EHMT2, GNA15, RTRAF, DMRTA2, HDAC7, CTBP2, B4GALT5, TNFRSF18, CLEC7A, COX16, OGA, CHD2, EIF5B, LGALS8, SKIL, SSR2, TTLL12, ETV6, CDH3, CDC42EP5, RBM6, EIF3L, CSNK1E, PTTG1, INTS6, WNK2, CTNND1, SNN, TUFM, PLEKHA5, SLC35A3, IGFBP4, NAP1L4, CCNL1, DGLUCY, EWSR1, ASCC3, PAK1, DSC3, CSK, LRRN1, POLB, RNASE1, ABI1, ILF2, GRAMD2B, TCIM, S100A9, S100A16, SMG1, RNF44, HDAC2, CCDC88C, RUVBL1, FAU, DCP2, PTPRK, NREP, KLF4, C6orf132, SNRPA, VARS1, RBP1, DUS1L, USP14, TRAK1, SHF, SF1, DIAPH2, ACSL3, CDK4, POLE3, HOMER3, SRSF6, GPRC5A, NBPF14, TUBB, AGRN, NECTIN4, PDP1, SOCS3, RNF168, KRT19, MEIS1, HSP90AA1, H2AC25, AFAP1, NTS, TRIB1, SMPDL3B, ALDH3A1, YTHDF2, BCL6, SLFN5, BICDL2, DUSP1, ABCC1, CYTH2, USP46, FGF1, KDM4B, CHST9, IP6K2, CAMSAP1, RREB1, LDHB, PLAT, PUS7, ZNRF1, WDR70, NET1, CDC42EP1, GSTA1, BTG2, STXBP6, TUBA1C, RDH10, TOB1, RCC2, BZW2, TGIF2, SGK1, OAF, ATF3, STRN, ATP12A, PLEKHO1, HNRNPC, TPM4, SURF6, PNN, NSD2, ZFP36L1, ZNF121, GLIPR2, RBM4, ESRP1, CWC25, S100A2, IFRD1, SRSF7, GADD45B, CCND2, G3BP1, SET, BRD1, ANP32B, UTRN, IRAG2, CYP4X1, SERBP1, ETHE1, AGO2, TRIM7, FBL, NUP153, SOX9, MAZ, SLC20A1, TMEM54, MAD2L2, DDIT4, KDM1A, SLC26A4, SERTAD4, PPRC1, CEACAM5, ERN2, CCT2, IER3, FRMD6, ALPL, TRIM13, NFKBIZ, EIF3E, TNFRSF10B, HMGXB4, MZT2A, XRN2, LRRC8B, NFE2L3, NCK2, GALNT1, RALGDS, IRF2BP2, TLE3, TYMS, SUGP2, MYO1B, PHF14, ATF7IP, NUMB, AGR2, BBOX1, ADH5, PTCD3, MNT, RAP2B, TPD52L1, GPATCH2L, EIF5A, ZC3H12A, NUDT1, EGR1, TET3, TIMM13, AKR1C2, TACSTD2, INAVA, UBXN1, MORC3, LBH, CHD3, NUCLEOLIN, HSPH1, CNN2, TKT, HCK, PACSIN3, CDKN1C, NFKBIA, TRAF4, SDC1, MUC20, DAB1, MAP3K11, SLC16A1, KIAA1217, ADAM15, TOX3, CCT3, CORO1C, DHRS3, EVA1C, FAM133B, SLC34A2, ZFAND5, SORD, KHDRBS1, CORO2A, SPAG9, DUSP2, NKX3-1, WDR43, ZNF750, PNRC1, NAPRT, NOP16, ITPR3, STK38L, BMP7, ZNF146, TRABD, MMP14, KDM4A, STK17B, NAA15, DUSP8, CLDND1, TFRC, C6orf141, LY6E, ADGRA3, ABCA13, PHF6, SAFB, CDKN1A, FAM3D, SLC25A29, CCNB1IP1, LPAR6, GABRP, NECTIN1, GSTA4, MFAP2, HES4, CNOT2, GJC3, MEX3D, YBX1, AQP5, TMT1A, MPST, SH2B2, BCL2L12, TMPRSS4, CYP4B1, WEE1, MDM2, HNRNPA0, GRHL1, NUDCD1, DGKH, RBBP4, MFGE8, CARM1, UTP14A, EEF1B2, STAT6, JPT1, TSC1, EIF3G, CALML3, REC8, PRPF19, CCN1, PTN, TCF3, GPC2, ERGIC3, PHLDA2, SELENON, FOSL2, ERBB3, ZNF440, ATP1B3, KDM7A, EPHA2, ARHGAP21, EVPL, DAZAP1, LYZ, NME1, ZNF267, MTAP, MARCKS, LTBR, STX10, PRKDC, TPGS2, MAP3K8, NOL8, SLC20A2, SRPX2, IMPDH2, CDC42EP4, TNFRSF10A, CSRNP1, GGT6, H2AC6, ODC1, ID1, FAM53C, DNTTIP2, ITPRIP, IREB2, CD99, B4GALNT4, ATXN2L, CNIH4, USP3, TRIM16, SPECC1, RESF1, SCAF4, SULT2B1, RHOV, PTPN1, MXD1, NCOA3, NSA2, TRIM11, RB1CC1, RAPGEF5, RTF1, LAMB1, AMMECR1, TSC22D1, JUNB, STAU1, EPPK1, ZNF609, HNRNPD, RIPK4, TTYH3, FOS, MYC

Column: 41467_2021_21346_MOESM9_ESM.xlsx-Thymic_tuft_vs_pulmonary_tuft-Common
Caption: equivalent in the Park et al. dataset (mTEC I-IV, TEC(neuro), and TEC(myo)) (Supplementary Fig. **5**)  Supplementary Data 5
Genes (84): SMTN, APEX1, EIF3M, TC2N, HMGA1, BTF3, COX16, MARCKSL1, HLA-DRA, EEF2, TKT, ITGA3, AKR1A1, ASRGL1, NHP2, IGBP1, CCSER1, HSP90AB1, DYRK4, PAFAH1B3, NACA, PLPP2, RPAIN, GTF2I, RNF24, TNFAIP2, CNOT2, IMP4, USP14, KDM4A, MZT2B, LUC7L3, PDLIM1, AZGP1, FAU, CSK, HCK, ADH1C, RASSF6, NMU, EIF5A, MORC3, IRF2BP2, REC8, CCND1, MAP3K11, PEX13, POU2F3, UBA52, S100A14, CARM1, H3-3A, EXOSC4, SERBP1, BCL11A, RBP1, ZNF428, TMEM258, ERBB3, H2AC6, GSTP1, PHF20L1, DNPH1, EEF1B2, EHF, ANXA1, CSNK1E, RNF149, NCK2, CHST9, RAN, DAAM1, TNFAIP8, IRAG2, TRAK1, TRIP6, CTNND1, RALGPS2, TLE3, STAP2, ASCL2, NAP1L1, RNF183, YWHAG

Column: 41467_2021_21346_MOESM5_ESM.xlsx-Epithelium-1-Supplementary_Data_1_Marker_genes_for_all_stromal_cell_clusters
Caption: using magnetic beads or fluorescence-activated cell sorting (FACS)-based purification of CD45 negative cells (Fig. **1**)  Supplementary Data 1
Genes (99): CCL25, PEG10, SIX1, PTPRF, COL17A1, PSIP1, TBATA, RPS10, RPLP1, RBBP8, CST3, WFDC2, RPL13, DST, TSTD1, PSMB11, SLC46A2, RAB42, ENO1, RPS15, RPL13A, THY1, RPL11, PRSS16, CXXC5, CSTB, KRT15, RPL36, LMO3, IFI27L2, SPIDR, CTSV, KRT5, PAX9, KRT8, CALML3, RPS9, PRDX5, CALN1, CNTNAP2, RACK1, RPS15A, CYP1B1, BEX3, RPL41, RPS14, C20orf204, FBXO2, CCL19, SAT1, BCAS4, KRT19, BASP1, ZBED2, PITHD1, ALDH2, PLTP, RPL10A, HLA-DQA2, HLA-DQB1, KRT17, SFN, PERP, CXCL14, ASCL1, TSC22D1, BCL11A, GMDS, GGA2, BEX2, SYTL1, PEMT, SAA1, SCX, KRT14, PLEK2, VAMP8, KRT18, H3-3B, RPS19, PIK3R1, DSC2, NUPR1, MEIS2, CEBPD, DSP, ALCAM, DSG3, MDK, SPINT2, CRIPTO, RPS2, S100A14, KREMEN2, PGAM2, PAX1, PDLIM1, SLC38A1, DMKN

Column: 41467_2021_21346_MOESM5_ESM.xlsx-Epithelium-2-Unnamed_0
Caption: using magnetic beads or fluorescence-activated cell sorting (FACS)-based purification of CD45 negative cells (Fig. **1**)  Supplementary Data 1
Genes (98): SKP1, CLDN9, CKM, BEX2, CD24, CFAP298, CAMK2B, KLHL35, RTN1, SEC11C, NLRP1, JPT1, NEUROD1, CHRNA1, STAC3, PEG10, EMC10, BEX1, CLDN3, SCG5, NNAT, CDH2, BCL7A, MYL5, TPPP3, ATP1B1, TNNT2, SOX4, CIB2, NEB, MRLN, CLDN4, MEIS2, ACTC1, NHLH1, EZR, SINHCAF, KRT18, STMN1, RBP1, GNG8, TUBB2B, PRDX2, KIF1A, FBXO32, TAGLN3, NELL1, MYOG, UQCRQ, CXADR, MYL4, KRT8, TUBA1A, SCG3, MYCL, TTN, MARCKSL1, SMPX, PLIN5, CKB, MIF, TBCA, KIF19, SMIM22, PDLIM3, SPINT2, RAB3B, H3-3A, EPCAM, NRXN1, TNNT1, DUSP26, LDB3, MSI2, OCIAD2, PCBP4, MB, PPP1R14B, TESC, PEBP1, PCSK1N, SNRPN, NEURL1, ENAH, PCP4, CADM1, COX7A2, CYB5R1, TNNI1, HES6, RASSF4, TSTD1, UCHL1, SIX1, ATP6V1G1, KLHL41, CHGB, IFI6

Column: 41467_2021_21346_MOESM5_ESM.xlsx-Epithelium-3-Unnamed_0
Caption: using magnetic beads or fluorescence-activated cell sorting (FACS)-based purification of CD45 negative cells (Fig. **1**)  Supplementary Data 1
Genes (99): KRT8, CST6, DSC2, HOPX, DLX5, LCN2, SDC4, ASPG, S100A9, RHOV, GLTP, MYH14, NECTIN4, JUP, DMKN, KRT13, IL1RN, KRT6A, CD24, CYP4B1, S100A14, RAB25, TACSTD2, HLA-DQA1, PPDPF, RAB11FIP1, MAB21L4, NHERF1, SPRR1B, KRT17, LYPD2, PERP, TRIM29, SMIM22, KRT19, SERPINB7, PDZK1IP1, SERPINB4, KRT1, LYPD3, KRT23, CDKN2A, ATOX1, TMEM40, SERPINB3, CLDN7, PYCARD, IVL, NCCRP1, DSP, KRTDAP, MAL2, CNFN, SPINT2, SFN, HLA-DRA, CSTB, KRT16, KRT7, DEFB1, SPINK5, MUC15, PLA2G2F, ATP1B1, SLPI, CD9, SBSN, CALML5, TSTD1, CSTA, KRT18, AQP3, PYDC1, A2ML1, ELF3, HSPB1, BICDL2, CLDN4, S100A8, KLF5, CLIC3, EPHX3, C19orf33, S100P, SNCG, SERPINB13, LY6D, PI3, FXYD3, CDH1, VAMP8, PLAC8, CALML3, WFDC2, CLDN3, S100A11, SH3BGRL3, SPINT1, KRT10

Column: 41467_2021_21346_MOESM5_ESM.xlsx-Mesenchyme-Unnamed_0
Caption: using magnetic beads or fluorescence-activated cell sorting (FACS)-based purification of CD45 negative cells (Fig. **1**)  Supplementary Data 1
Genes (99): SMOC2, C1R, CALD1, DCN, ADH1B, COL6A3, VIM, COL1A2, FGF7, MMP23B, RARRES2, MMP2, PCOLCE, ABCA9, S100A4, RSPO3, APOC1, PLAC9, SERPINE2, S100A6, OGN, CTSK, SELENOP, COLEC12, SFRP1, GPC3, LAPTM4A, ABCA8, COL3A1, DLK1, LUM, POSTN, ASPN, NR2F1, FMO2, EMP3, ISLR, COL5A2, FBLN1, LRP1, FGFR1, TSHZ2, SCN7A, ABCA6, PTN, COL1A1, SERPINF1, RHOBTB3, APOD, COLEC11, NOVA1, BGN, PID1, FSTL1, PDGFRA, LTBP4, PTGDS, CCDC80, IGF1, PRELP, C3, ABI3BP, EMILIN1, AKAP12, SGCE, CFD, VCAN, MFAP4, MEST, FBLN5, COL6A1, PLAGL1, COL6A2, APOE, C1S, MGP, FTL, IGF2, EFEMP2, DPT, LGALS1, ANGPTL1, NTRK2, SPRY1, IL11RA, SERPING1, MXRA8, SPOCK1, TIMP1, CLEC11A, CPE, SFRP2, OLFML3, COL5A1, FXYD1, LAMA2, PRRX1, SRPX, C7

Column: 41467_2021_21346_MOESM5_ESM.xlsx-Pericytes-Unnamed_0
Caption: using magnetic beads or fluorescence-activated cell sorting (FACS)-based purification of CD45 negative cells (Fig. **1**)  Supplementary Data 1
Genes (97): RASL11A, PTK2, CRYAB, EPS8, GUCY1A1, SOD3, CALD1, IGFBP5, NR2F2, CLMN, MYLK, KLHL23, PPP1R12A, ACTA2, NR4A1, RGS5, BGN, RERGL, TPM2, ITGA7, MCAM, CSRP1, MT1E, ABCC9, ARHGAP10, IGFBP7, CPM, MYH11, CRIP1, HES4, EFHD1, ZEB2, CSRP2, TAGLN, COX4I2, NUDT4, CNN1, COXFA4L2, VIM, MTHFD2, PTP4A3, PLN, PPP1R14A, LMOD1, NEXN, FXYD1, KCNAB1, ATF3, PRRX1, RGS16, C11orf96, STEAP4, S100A4, FRZB, MT2A, C1QTNF1, MFGE8, APOE, TPM1, NOTCH3, GUCY1B1, DSTN, ADIRF, PMEPA1, CPE, TINAGL1, GJA4, PHLDA2, SEPTIN4, NET1, FILIP1L, TBX2, TIMP3, AVPR1A, CHCHD10, FLNA, GPRC5C, PLAC9, RCAN2, SEPTIN7, RRAD, LPP, PDGFRB, INPP4B, UBA2, LBH, MT1M, CASQ2, MYL9, ADISSP, KCNJ8, MGST3, NT5DC2, HIGD1B, SMARCD3, MAP1B, LGI4

Column: 41467_2021_21346_MOESM5_ESM.xlsx-Endo-1-Unnamed_0
Caption: using magnetic beads or fluorescence-activated cell sorting (FACS)-based purification of CD45 negative cells (Fig. **1**)  Supplementary Data 1
Genes (98): CD320, EGFL7, CYYR1, VAMP5, CTSH, CDC42EP3, CLDN5, SPARCL1, A2M, VWF, PALMD, ADAM15, EMCN, FCGRT, TMEM88, ENPP2, SEC14L1, TNFSF10, BCAM, EPAS1, AQP1, RAMP3, GIMAP7, HLA-C, LDB2, LMCD1, PECAM1, VWA1, CLEC14A, CD59, HLA-B, CD74, HLA-DPA1, B2M, HYAL2, CCL14, NCOA7, ADGRL4, SDCBP, TSPAN7, HLA-A, GIMAP1, TAMALIN, NPC2, NRN1, RAMP2, CAVIN2, NPDC1, TACC1, GNG11, FKBP1A, MYL12A, HLA-DRB5, ACKR1, PLVAP, KLF2, TMSB10, RNASE1, DUSP23, JAM2, SNCG, NOSTRIN, IFI27, FLT1, MEOX2, FXYD5, HLA-DMA, ARL4A, TGFBR2, HLA-DRB1, TXNIP, MGLL, TFPI, ITGA6, HLA-E, SOX18, TPD52L1, IGFBP4, ARPC1B, MMRN2, HLA-DPB1, LIFR, LCN6, S100A10, NNMT, SELENOW, ETS2, GNAI2, IFITM2, GMFG, GUK1, KANK3, GIMAP4, FAM110D, TPM3, ENG, SH3BP5, HLA-DRA

Column: 41467_2021_21346_MOESM5_ESM.xlsx-Endo-2-Unnamed_0
Caption: using magnetic beads or fluorescence-activated cell sorting (FACS)-based purification of CD45 negative cells (Fig. **1**)  Supplementary Data 1
Genes (99): THSD7A, PODXL, MGST2, EPAS1, STOM, ATP13A3, CAVIN1, PREX1, RHOC, NPDC1, HLA-E, ADGRF5, CLDN5, HLA-B, ADAM15, TIE1, LPCAT2, B2M, EDN1, SRP14, CAV1, IFI27, NOTCH4, PPP1R14A, ESAM, CRIP2, MYCT1, PALMD, AIF1L, UNC5B, ICAM2, HEY1, RDX, TM4SF1, ADAMTS6, IGF2, UTRN, GJA5, CAV2, KCTD12, ANXA3, PLLP, PPA1, ADGRL4, HLA-C, SRGN, A2M, C1orf115, PECAM1, CRYBG3, TMSB4X, EFCAB14, NHERF2, TMSB10, CXCL12, SOX18, MECOM, SEMA3G, JAM2, STMN1, BCAM, IGFBP3, MYL12B, GIMAP4, KLF2, CLEC14A, BTNL9, EFNB2, TAGLN2, IFITM2, CDH5, GNAI2, PLPP1, GJA4, FABP4, ITPRID2, RAMP2, ID1, RNASE1, ACE, SOX17, CALM1, OCIAD2, FLT1, HEG1, IFITM3, ID3, LEPROTL1, GNG11, JAG2, ARL15, GIMAP7, CD93, CD9, EGFL7, PTPRB, ENG, MMRN2, RAC1

Column: 41467_2021_21346_MOESM5_ESM.xlsx-Endo-3-Unnamed_0
Caption: using magnetic beads or fluorescence-activated cell sorting (FACS)-based purification of CD45 negative cells (Fig. **1**)  Supplementary Data 1
Genes (98): PLVAP, S100A10, ELK3, TM4SF1, RPS28, FAM167B, COL4A2, FABP5, RAMP2, KDR, CLDN5, RPS29, SOX7, RPL27A, FKBP1A, C1orf54, MAGI1, PCDH17, NOTCH4, S100A16, CD93, GASK1B, IL32, MEF2C, SPP1, LGALS1, PRND, SPTBN1, NRN1, COL15A1, TCIM, RPS17, HSPG2, GMFG, DYSF, PCDH12, MEOX1, RDX, ACTB, CCDC85B, A2M, MYL6, B2M, SELENOW, COL4A1, TCF4, CDH5, PRCP, ARHGAP18, ARHGAP29, CALCRL, LAMC1, EMP1, CRIP2, FABP4, LAMA4, CAV1, TMSB4X, CCND1, CAVIN1, PECAM1, ATP5F1E, SPARC, ENG, TMSB10, RPS26, ICAM2, VWF, IGF2, SNX3, CFL1, APLNR, IGFBP7, DPYSL2, CD34, FN1, EHD4, FSCN1, VAMP5, CALM1, RGCC, RGS3, PXDN, PFN1, RBP7, IL33, CD36, SH3BGRL3, ROBO4, TM4SF18, GNG11, JCAD, GNAI2, RFLNB, PLXND1, ESAM, MARCKSL1, EGFL7

Column: 41467_2021_21346_MOESM5_ESM.xlsx-Endo-4-Unnamed_0
Caption: using magnetic beads or fluorescence-activated cell sorting (FACS)-based purification of CD45 negative cells (Fig. **1**)  Supplementary Data 1
Genes (98): MARCKSL1, GYPC, FLT4, POLR2L, PLSCR4, RASSF9, PROX1, S100A10, SPHK1, MMRN1, LIMS1, SBSPON, CLDN5, TIE1, ALDH2, STMN1, NRP2, ELK3, APP, CTHRC1, TPM4, TNXB, CD9, CAVIN2, NR2F1, MGST2, KANK3, ARL4A, LAMA4, MDK, EGFL7, PPP1R2, PARD6G, SEMA3D, ANXA2, CCL21, SCN3B, NICOL1, S100A16, SHC1, RAB11FIP1, MPP7, PPFIBP1, PGM5, HLA-A, TBX1, CTSL, IGF1, TUBB6, RASGRP3, UNC5B, MAP4K2, NUDT4, GRN, RAB11A, MRC1, GJA1, HYAL2, KLHL4, LMO2, NTS, RHOJ, CD47, FXYD6, CD59, LYVE1, MDFIC, TMEM123, AKAP12, STAB2, NFATC1, CLU, GNG11, REXO2, HSPB1, RBP1, UGP2, TUBA1A, DPP4, HLA-E, RAMP2, PTX3, DKK3, TFPI, FLRT2, GPM6A, PTPRE, ABI3BP, TMSB10, ATP5F1E, CYB5R3, TSPAN5, SULF2, SH3BGRL3, LAPTM5, FOXC2, TFF3, ADD3
